Gene lists read by software from the paper's tables and supplementary files (Rummagene). Names were converted to human gene symbols, whatever the organism studied; row order is not kept.

Genes (31): ARL4C, CD163, CXCL14, DDIT3, DST, DUSP1, EDNRB, EXT1, FLRT2, FOS, FOSB, FTL, HADHB, IRS1, KLF4, LPAR1, NFIL3, PARP4, PDLIM1, PLIN2, PRDX6, PYGL, RGN, RTN4, S100A10, SCARB2, SH3GLB1, SMPDL3B, SRGN, TGFBI, VCP
Column: Table_2.xlsx-GR_targets-Supplementary_Table_2_Val-regulated_GR_targets_and_hub_genes_under_four_treatment_conditions
Caption: Click here for additional data file

Genes (13): CBX4, CD38, CDKN1B, HDAC2, HLTF, HNRNPU, IL1R2, LUC7L3, NUF2, PLB1, PTGS2, RBL2, SSBP3
Column: Table_2.xlsx-GR_targets-Unnamed_1
Caption: Click here for additional data file

Genes (70): ABCA1, ACACA, ACOX1, ANXA5, ARL4C, ATXN1, CAPN2, CD163, CPEB4, CXCL14, DAG1, DCTN6, DEGS1, DHRS7, DPYSL3, DST, DYNLL1, EBAG9, EDNRB, EGFR, EXT1, FLRT2, FOS, FOSB, FTL, GNG10, GNS, HADHB, HIPK2, HSPA5, HSPA8, IDH1, IGF1R, IRS1, ITGB1, KLF15, LDHA, MAP2K1, MEF2A, MPC2, NDUFV2, NEBL, NFIL3, PARP4, PLIN2, PLK2, POGK, PRDX6, PRKCD, PSEN1, PYGL, RAB11A, RNF11, RRAGC, RTN4, S100A10, SCARB2, SCNN1A, SEC14L1, SH3GLB1, SLC35D1, SLC7A7, SMPDL3B, STK3, TGFBI, VCP, VIM, YWHAG, YWHAH, ZFP36L1
Column: Table_2.xlsx-GR_targets-Unnamed_2
Caption: Click here for additional data file

Genes (22): AKAP12, BTG1, CCNG2, CD38, CDKN1B, DUSP4, FAIM, HLTF, IFI44, LUC7L3, NCOA2, ORC4, PATZ1, PEX11G, PIK3IP1, PLB1, SENP1, SH3KBP1, SLC44A2, ST3GAL1, STK39, TSC22D3
Column: Table_2.xlsx-GR_targets-Unnamed_3
Caption: Click here for additional data file

Genes (79): ABCA1, ABCC3, ANPEP, ANXA1, ANXA5, BHLHE40, CAPN2, CD163, CFLAR, CLIC4, CXCL14, CYB561, CYP1B1, DEDD, DEGS1, DUSP1, DUSP5, EDNRB, EMP1, EXT1, FKBP5, FLRT2, FN1, FOS, FOSB, FTL, GADD45B, GLUL, GNG10, HADHB, HSPA5, HSPA8, HSPA9, ID2, IDH1, IFNGR1, IL10, IRS1, ITGB1, KLF15, KLF4, LDHA, LITAF, LPAR1, MAP2K1, MAPK6, MARCKS, MPC2, NAMPT, PABPC1, PDE4B, PDLIM1, PIM1, PLIN2, PLK2, PRDX6, PSEN1, PYGL, RAB11A, RGN, RNF11, RTN4, S100A10, SAT1, SCARB2, SEMA3C, SH3GLB1, SLC19A2, SLPI, SMPDL3B, SOCS1, SRGN, STK3, TGFBI, TOPORS, VIM, YWHAG, YWHAH, ZNF658
Column: Table_2.xlsx-GR_targets-Unnamed_4
Caption: Click here for additional data file

Genes (15): BCL9L, CDKN1B, CX3CR1, FBN2, LUC7L3, MCM7, MID1IP1, NMNAT2, PATZ1, PLB1, RARG, RCC2, SCAMP4, SCMH1, SLC44A2
Column: Table_2.xlsx-GR_targets-Unnamed_5
Caption: Click here for additional data file

Genes (50): ABCA1, ABCC3, ANXA5, BHLHE40, CAPN2, CXCL14, DAD1, DST, DUSP5, EDNRB, EXT1, F5, FLRT2, FN1, FOS, FOSB, FTL, GNG10, HADHB, HSPA5, ID2, IL10, IRS1, ITGB1, KLF4, LDHA, LITAF, LPAR1, MAP2K1, MFGE8, MPC2, NAMPT, P4HA2, PDLIM1, PIM1, PLAU, PLIN2, PRDX6, PYGL, RGN, S100A10, SCARB2, SEMA3C, SH3GLB1, SMPDL3B, STAT3, TGFBI, TRAF3IP2, TSFM, VCP
Column: Table_2.xlsx-GR_targets-Unnamed_6
Caption: Click here for additional data file

Genes (12): AKAP12, CDKN1B, CDKN2C, CX3CR1, FGF2, FSTL3, GCC2, ITPKC, JADE1, LUC7L3, SSBP3, TFAP4
Column: Table_2.xlsx-GR_targets-Unnamed_7
Caption: Click here for additional data file

Genes (30): ACE, ACTG2, ACTR1A, AGFG1, AP2M1, ARF1, ASAH1, CAPZB, CD63, CD68, CTSA, CTSB, ECI2, EXOC7, FOS, GALC, GBA1, GLA, LGALS3, M6PR, MCOLN1, NPC2, PECAM1, RAB10, RAB7A, RAC1, RHEB, SCARB2, SGPL1, VCP
Column: Table_2.xlsx-Hub_genes-CON_Val_up
Caption: Click here for additional data file

Genes (30): ASF1B, ATAD2, CCNB1, CCNB2, CDC20, CDCA5, CDCA7, CENPA, CENPF, CLSPN, DIAPH3, GINS1, HELLS, KIF11, KIF4A, MCM10, MCM5, NCAPG, NUF2, PBK, POLA1, POLE, SGO1, SPC24, TOP2A, TP53, TTK, TYMS, UBE2C, UHRF1
Column: Table_2.xlsx-Hub_genes-CON_Val_down
Caption: Click here for additional data file

Genes (30): ANXA5, ARF1, CALR, CANX, CD44, CLTC, CS, CTSB, DNM2, EGFR, GSK3B, HSP90AA1, HSP90B1, HSPA5, HSPA8, ITGB1, LAMP2, LDHA, MDH1, MDH2, PDIA3, RAB11A, RAB7A, RAB7B, RHOA, TLR4, TXNRD1, VCP, VDAC1, VPS35
Column: Table_2.xlsx-Hub_genes-DEX_Val_up
Caption: Click here for additional data file

Genes (30): ASF1B, BARD1, CCNB1, CDC20, CDCA3, CENPA, CHAF1B, E2F7, E2F8, ESPL1, HELLS, KIF11, KIF4A, KNTC1, MCM10, MCM2, MCM4, NCAPG, ORC1, POLA1, RAD51AP1, RFC5, SKA1, SPC24, TIPIN, TK1, TOP2A, TRIP13, TTK, UBE2C
Column: Table_2.xlsx-Hub_genes-DEX_Val_down
Caption: Click here for additional data file

Genes (30): ANXA2, ANXA5, ATP5F1A, ATP5PB, CANX, CASP3, CD40, CD44, CD63, CD68, CD86, FN1, FOS, HSP90AA1, HSP90B1, HSPA5, HSPA8, HSPA9, ICAM1, IL10, ITGB1, JAK2, MYD88, PDIA3, PECAM1, PLEK, PSMA3, RAB7A, RIGI, TLR4
Column: Table_2.xlsx-Hub_genes-LPS_Val_up
Caption: Click here for additional data file

Genes (30): ANLN, ASF1B, ASPM, BLM, CCNB2, CDC20, CDK1, CKAP2, CKAP2L, CLSPN, DTL, ESPL1, FOXM1, GINS1, HMMR, KIF14, KIF15, KNTC1, LCK, MCM10, MCM7, NCAPG, POLD1, POLE, RFC3, SGO1, SKA1, TOP2A, TP53, TPX2
Column: Table_2.xlsx-Hub_genes-LPS_Val_down
Caption: Click here for additional data file

Genes (30): ANXA2, ANXA5, ARF1, CD44, CD63, CD68, CTSB, FN1, FOS, GSK3B, HSP90AA1, HSP90B1, HSPA5, ICAM1, IL10, IRS1, ITGB1, LAMP2, LGALS3, MAP2K1, MAPK1, PDIA4, PECAM1, PLEK, PPARA, RAB7A, SEC61A1, STAT3, VCP, XBP1
Column: Table_2.xlsx-Hub_genes-LD_Val_up
Caption: Click here for additional data file

Genes (30): ASPM, CCNB1, CDC20, CDC45, CDCA5, CENPA, CENPF, CEP55, CHAF1A, ERCC6L, ESPL1, FBXO5, GINS1, HELLS, KIF14, KIF15, KIF20A, KIF4A, MCM10, MCM4, NCAPG, NCAPH, ORC1, PLK4, POLA1, RAD51AP1, RFC3, SMC4, TOP2A, UHRF1
Column: Table_2.xlsx-Hub_genes-LD_Val_down
Caption: Click here for additional data file

Genes (297): ABCA12, ABL1, ABLIM1, ABLIM2, ABLIM3, ACOX1, ACTG1, ACTN4, ADAMTS12, ADAMTS13, ADCYAP1, ALS2, AMFR, ANKS1A, APBB1, APH1A, APOE, ARHGAP25, ARHGDIA, ARHGEF17, ARHGEF28, ARSB, ASAH1, ATF2, ATF4, ATF6, ATG7, ATP5IF1, BCAP31, BID, BMX, BNIP3, BRD2, C1QA, CAB39L, CAPN3, CBL, CCNK, CCNT2, CD247, CD44, CDC14B, CDK5R1, CERS3, CERS4, CETP, CGA, CHCHD6, CIDEB, CLPP, CLUH, CNTF, COL5A1, COMP, CPT1B, CSK, CST4, CTF1, CYB561A3, CYP19A1, CYP1A1, CYTH3, DACH1, DELE1, DIS3L2, DKK3, DNMT3B, DOCK1, DRD1, DSCAM, DST, DYSF, EDNRA, EHMT1, EIF2AK3, EIF2B5, EIF4A1, ELF4, ELOVL3, EPGN, ERBB2, EXOSC10, F2, F2RL3, FAM13A, FAS, FASN, FBXO25, FBXW8, FGF1, FGF10, FGF14, FGF21, FGFR4, FHIT, FKRP, FOLR1, FOS, FOXO3, GABRG2, GAD1, GADD45G, GCK, GJA8, GJD2, GNA13, GNA15, GNAQ, GNRH1, GNRH2, GPAM, GPHA2, GPHB5, GRAP, GRB10, GRB14, HACE1, HGS, HIC1, HIPK2, HMGA1, HMGN1, HNF4A, HOXA4, HP, HPS1, HRAS, HVCN1, IFNG, IGF2BP1, IL10, IMPACT, INS, INSIG1, INSR, IPMK, IRF4, IRS1, ITCH, ITGB1, JAG1, KALRN, KCNK13, KDM1A, KDM5A, KIFAP3, KLB, KLF3, KLHL13, KLHL9, KMT2D, KRAS, KRIT1, KRT3, LAMP2, LCLAT1, LDB1, LEP, LIPA, LMNB1, LMO2, LPCAT1, LRP1, LRP1B, MAP1LC3B, MAP4K4, MAPK8IP2, MAPT, MCAT, MDK, ME1, MED13, MED28, MFAP5, MITF, MKNK1, MRTFA, MRTFB, MTOR, MYC, NCEH1, NCK1, NCSTN, NMB, NMU, NOSTRIN, NPC1, NPS, NPVF, NRIP1, NUMBL, NUP107, OMG, OSBPL8, PAK2, PAX3, PELP1, PEMT, PLA2R1, PLCD1, PLG, PLN, PLP1, POU4F3, POU5F1, PPARA, PPARD, PPARGC1A, PPY, PRCP, PREX1, PRKAG3, PSENEN, PSMB11, PTEN, PTGS2, PTPA, RAMP3, RANBP10, RANBP2, RASSF1, RASSF5, RB1, RBM27, RBM3, REXO4, RGS10, RGS18, RGS2, RHEB, RHO, RLN2, RPS6KA3, RPS6KA4, RXRA, RYR1, S1PR3, SCN7A, SEC16B, SECISBP2, SEL1L, SELENOS, SEMA5A, SEPHS1, SEPTIN5, SERPINA1, SGF29, SLC10A2, SLC12A5, SLC1A2, SLC22A5, SLC25A27, SLC27A2, SLC2A1, SLC2A12, SLC7A5, SLK, SMARCA4, SOCS7, SOX2, SREBF1, SSTR2, SUMO3, SYT7, TAF1B, TAS1R3, TAX1BP3, TCF7L2, TCL1A, TEAD2, TEAD3, TFEB, TFRC, TGFB1, TH, THBS4, TLE1, TMED10, TMEM184A, TP53, TPI1, TREM2, TRH, TRPM3, TSC1, TSC2, TYROBP, UBE2V1, UCP1, UQCC3, VWF, XBP1, YTHDF2, YWHAB, ZBTB1, ZFPM1, ZNF106
Column: Table_7.xlsx-CON_Val_up-Supplementary_Table_7_IPA_upstream_regulators_enriched_for_Val-up_and_Val-down_genes_under_different_treatment_conditions
Caption: Click here for additional data file

Genes (414): ACTB, ACTL6A, ADAM12, ADNP, ADORA2A, ADRA1A, ADRA1D, AGAP2, AHR, AMH, ANXA2, APBB2, APBB3, APH1B, APP, AREG, ARHGAP1, ARHGEF7, ATF3, ATM, BACH2, BAX, BCL6, BCLAF1, BDKRB2, BHLHE40, BIRC6, BNIP3L, BRAT1, BRCA1, BRD4, BTK, BUB1B, BUB3, CALCR, CASP8, CASR, CAST, CAT, CBR1, CBX7, CCN1, CCNB1, CCND1, CCNE1, CCNG1, CCNL2, CD2, CD28, CD40, CD40LG, CDC20, CDC23, CDC25B, CDC27, CDC7, CDK1, CDK3, CDK4, CDK6, CDKN1A, CDKN1B, CDKN2A, CDKN2AIP, CEBPB, CEBPD, CEL, CELF1, CKAP2L, CKS1B, CLCA2, CNOT6, CNOT6L, CNOT7, CNOT8, CNR1, COPS3, COPS5, COPS6, COPS7A, COPS7B, CPAP, CPEB1, CSF2, CSF3, CSNK2A1, CTSG, CYP24A1, CYTH1, CYTH3, DACH2, DAPK2, DCAF1, DDIAS, DDX20, DDX41, DDX53, DECR1, DGKD, DICER1, DLK1, DLX4, DMP1, DNMT3A, DTNA, DUOX2, DUSP11, DUSP16, DVL1, DYRK1A, E2F1, E2F2, E2F3, E2F4, EBF1, EDN2, EEF1D, EFNA3, EFNA4, EFNA5, EGR2, EIF4EBP1, EIF6, ELAVL1, EP400, ERC1, ERMN, ERVW-1, ESR2, EVL, FAM168A, FCGR2A, FOLR1, FOXC2, FOXM1, FOXO1, FOXO3, FOXO4, FYN, FZD4, FZR1, GFRA1, GK, GNA15, GNL3, GON4L, GPBP1, GRP, GSTA4, GSTK1, GTSE1, HAVCR1, HDAC1, HDAC2, HDAC3, HDAC4, HGF, HMGN5, HNRNPL, HNRNPLL, HOXA9, HR, HSPA9, HSPB1, ID3, IFNA2, IFNG, IFNGR1, IFNGR2, IGF2, IGFBP7, IKBKB, IKZF3, IL10, IL15, IL15RA, IL18, IL1RN, IL2, IL21, IL2RG, IL31, IL4, IL6, INHA, IPCEF1, IRF1, IRF2, IRF4, IRF9, ITGB2, ITK, KAT2A, KDM4C, KDM5B, KDR, KLF10, LBH, LCK, LDB1, LDLR, LETMD1, LIN9, LMO2, LUC7L3, MAGEA4, MAP1S, MAP3K1, MAP3K8, MAPT, MAX, MCRS1, MDC1, MED1, MELK, MFAP5, MGMT, MINDY3, MITF, MMP14, MRTFA, MRTFB, MSRA, MVK, MXD1, MYBL2, MYOD1, NCOR1, NCR2, NFATC2, NFIC, NFYA, NFYB, NINJ1, NKAP, NKX2-3, NLRP3, NME1, NPPA, NR1H3, NR4A3, NRAS, NSA2, NUMB, NUPR1, PAG1, PAIP2, PARN, PARP1, PARP2, PARP9, PCBP4, PCLAF, PDK1, PIAS4, PIK3R1, PIM1, PIM2, PIM3, PLA2G2F, PLCD4, PLD1, PNPT1, POLA2, POLR3G, POU1F1, PPP2CA, PRC1, PRKAA1, PRKAA2, PRKCI, PRL, PSAT1, PSMC3, PSMC5, PSMD10, PTGER2, PTGER4, PTHLH, PTP4A1, PTP4A3, PTPMT1, PTPN2, PTPN6, PTPRCAP, RABL6, RAD23A, RAE1, RAG2, RARA, RASSF6, RASSF7, RB1, RBL1, RBL2, RCHY1, RECK, REV3L, RFFL, RGS6, RNASEH2A, RNASEH2B, RND3, RNF31, RNF34, RNH1, ROR2, RPL10, RPL23, RPL24, RPL5, RPL7A, RPS14, RPS25, RPS27, RPS27L, RPS6KB1, RPS7, RUNX1, SATB1, SBNO2, SDC2, SEMA4A, SH3GLB2, SHOX, SIGLEC7, SIGLEC9, SIT1, SIX2, SLAMF1, SLC6A1, SMARCB1, SMOC2, SNCA, SNCAIP, SNX6, SOX11, SOX4, SPI1, SPRR2B, STAT1, STAT5A, STAT6, STING1, STIP1, STK11, SUMO2, SUMO3, SVIL, TAF9, TAGLN, TAL1, TASP1, TBX2, TBX21, TBX22, TBXA2R, TCF3, TCF4, TEAD2, TERF1, TFCP2, TFF1, TFRC, TGM2, THEM4, THG1L, TICAM2, TLR2, TLR3, TLR9, TLX1, TMEM8B, TNF, TNFSF13B, TOM1L1, TOX, TOX2, TP53, TP53BP1, TP73, TPH1, TREM1, TRIM24, TRIM39, TRIM67, TRPV1, TTC5, TXK, TXN, UBA1, UBE3A, UBE4B, URI1, USP15, USP18, USP2, USP27X, VEGFC, VNN1, VRK2, WEE1, WNT1, XIAP, XPO1, YAP1, YEATS4, YY1, ZBTB16, ZBTB17, ZMAT3, ZMPSTE24, ZYG11A, ZYG11B
Column: Table_7.xlsx-CON_Val_down-Upstream_Regulator
Caption: Click here for additional data file

Genes (597): ABCA12, ABCB4, ABLIM1, ABLIM2, ABLIM3, ACAT1, ACAT2, ACKR1, ACLY, ACOD1, ACOX1, ACSS2, ADM2, ADRB2, AGR2, AIFM1, AKT1, AKT2, ALDH1A1, ALG2, ALS2, AMBN, ANGPT2, ANGPTL8, ANKS1A, ANO1, AP2M1, AP2S1, AP3B1, APAF1, APBB1, APC, APH1A, APLP2, APOA1, APOE, APP, AR, ARAP1, AREG, ARHGAP26, ARHGDIA, ARHGEF11, ARHGEF17, ARHGEF25, ARNT, ATF4, ATF6, ATG5, ATG7, ATP2B2, ATP5IF1, ATP8A2, BACE1, BAX, BCAP31, BCL2, BDNF, BHLHE40, BID, BLVRA, BMP6, BNIP3, BRAF, BRD2, C1QA, CAB39L, CACNA1C, CARM1, CASP1, CASQ1, CCK, CCL11, CCL3, CCL4, CCL5, CCM2, CCR1, CD300LF, CD36, CD38, CD3E, CDC14B, CDH1, CDK5RAP3, CDK7, CDKL2, CERS3, CERS4, CETP, CGA, CHCHD6, CHMP6, CLOCK, CLPP, CNBP, CNGA3, CNGB3, CNR1, CNTF, COL10A1, COL18A1, COL2A1, COL5A1, COPZ1, CPT1B, CRBN, CREB3, CREB3L1, CREBZF, CSF1, CSF3, CSK, CST4, CST5, CTNNB1, CTNS, CXCL12, CXCR5, CYB561A3, CYB5R4, CYP11B1, CYP19A1, CYP1A1, CYP27A1, CYP8B1, CYSLTR1, DAB2IP, DBP, DCN, DDX17, DDX28, DDX5, DEGS1, DEPDC1, DGAT1, DGKE, DIS3L2, DKK3, DMD, DOCK1, DRD1, DYSF, E2F1, EBF1, ECSCR, EDN1, EDNRA, EEF1A1, EGFLAM, EGFR, EHD1, EHMT1, EIF2AK3, EIF2B5, ELANE, ELAVL1, ELL2, ELOVL3, EPAS1, EPGN, EPHX2, ERBB2, ERG, ERN1, ERN2, ESRP1, ESRRA, EXOSC10, F2, F2R, F2RL3, FABP4, FAM13A, FAS, FASN, FAT1, FBLIM1, FBXO32, FBXW8, FCHSD2, FEV, FGF1, FGF14, FGF2, FGF21, FGF7, FGFR1, FGFR4, FHIT, FLT1, FN1, FOS, FOXO1, FOXO3, FOXP3, G6PC1, GABRA2, GAK, GAS2L3, GAST, GATA4, GCLC, GFAP, GGA1, GGA3, GGT1, GJA8, GLIPR2, GLP1R, GNA12, GNA14, GNAQ, GNMT, GNRH2, GPAT4, GPHA2, GPHB5, GPI, GPX5, GRB10, GRB14, GTF2I, GUSB, HFE, HGS, HIF1A, HIPK1, HIPK2, HIVEP3, HK2, HNF4A, HNRNPH1, HNRNPR, HOOK3, HP, HRAS, HSD11B1, HSF5, HSP90B1, HTT, HVCN1, ICAM1, IFNG, IGF2R, IKZF1, IL10, IL13, IL15, IL1B, IL2, IL3, IL38, IL4, IL5, IL6, ILF2, ILF3, INS, INSIG1, INSR, IPMK, IREB2, IRF4, ITCH, ITGA9, ITGB1, ITK, JUN, KAT2A, KCNIP3, KCNK13, KCNK2, KDM5A, KIFAP3, KL, KLF15, KLF3, KLF6, KLHL13, KLHL9, KNG1, KRAS, KRT3, LARGE1, LDB1, LDLR, LEP, LEPR, LGALS1, LIPA, LIPE, LMF1, LMNA, LMNB1, LMO2, LPAR3, LRP1B, LRP6, LSP1, M6PR, MAFB, MANF, MAP1LC3B, MAP2K7, MAP4K4, MAPK1, MAPT, MAT1A, MCAT, MDK, MDM4, MED13, MED21, MED30, MED7, MEF2D, MITF, MKNK1, MLLT11, MMP1, MMP11, MMP3, MMP9, MPC1, MRTFA, MTG1, MTM1, MTOR, MTTP, MUC4, MYADM, MYC, MYCN, MYL2, NAMPT, NCSTN, NEUROG1, NFE2L2, NFKB1, NFU1, NLRP12, NME3, NMU, NOSTRIN, NOTCH1, NOX4, NPC1, NPVF, NR0B2, NR1D1, NR3C1, NR4A1, NR6A1, NRG1, NRG4, NRIP1, NRL, NUB1, NUP107, NUS1, OGA, OLR1, ONECUT1, OSBPL8, OSCAR, OSM, P2RY2, P4HB, PACSIN2, PAK2, PAX3, PCK1, PDE6B, PDPN, PEMT, PGRMC2, PIK3R1, PITHD1, PKD1, PKM, PLA2R1, PLAGL2, PLCG1, PLG, PLIN1, PLIN5, PLN, PLP2, PML, PMM2, PNPLA2, PNPLA8, PON1, POR, POU5F1, PPARA, PPARD, PPARG, PPARGC1A, PPP1R1B, PPP3CA, PPY, PREX1, PRKAG3, PRKAR1A, PRKN, PRL, PRMT1, PRNP, PROC, PSEN1, PSEN2, PSENEN, PSME3, PTBP3, PTEN, PTP4A1, QKI, RAB27A, RAB31, RAC2, RAMP3, RANBP2, RASSF1, RASSF8, RB1, RBCK1, RBM5, RCE1, REL, RET, REXO4, RGS2, RHEB, RHO, RHOA, RHOB, RHPN2, RICTOR, RIPK2, RLN2, RPL22, RPL9, RTKN, RUSC2, RXRA, RXRB, S100A10, S1PR3, SCD5, SCN7A, SCNN1A, SCP2, SDCBP, SEL1L, SELENOS, SERPINA1, SETD2, SFPQ, SFRP1, SFTPA2, SFTPC, SGPP2, SIRT3, SLC10A2, SLC12A5, SLC18A2, SLC1A2, SLC22A5, SLC25A10, SLC27A2, SLC2A1, SLC2A12, SLC2A3, SLC40A1, SLC52A1, SLC6A2, SLC6A3, SMYD1, SNCA, SNRK, SNTB1, SOD1, SORL1, SOST, SOX10, SOX2, SOX4, SP100, SP110, SP2, SP3, SPTLC2, SQSTM1, SRC, SREBF1, SREBF2, SRP54, STARD3, STARD5, STAT1, STAT6, STEAP3, STK11, STK25, STRN, STS, STX12, STXBP3, SUMO3, TAF7L, TAS1R3, TAX1BP3, TBC1D16, TCF4, TCF7L2, TCL1A, TENM1, TERT, TFAM, TFAP2C, TFEB, TFRC, TGFB1, THBS4, THRA, TLE3, TMBIM6, TMC6, TMC8, TNC, TNF, TNFSF11, TNIP2, TNS4, TP53, TPM1, TPM2, TRAF2, TRAF3, TREM2, TRPM2, TSC1, TSC2, TSPO, TSPYL5, TTC7A, TTPA, TUBB3, TXNIP, TYROBP, UBA1, UBA5, UBQLN1, UBQLN2, UCHL1, UCP1, UFC1, UFL1, UPP1, UQCC3, USE1, UTS2R, VANGL2, VCAN, VCP, VEGFA, VLDLR, VPS18, VPS25, VWF, WFDC1, WNT3A, WSB1, WT1, XBP1, YWHAB, YWHAG, YWHAZ, ZBTB1, ZBTB33, ZBTB48, ZBTB7B, ZGPAT, ZNF100, ZNF106, ZNF254, ZNF429, ZNF43, ZNF431, ZNF528, ZNF665, ZNF708, ZNF85, ZNF91, ZYX
Column: Table_7.xlsx-DEX_Val_up-Upstream_Regulator
Caption: Click here for additional data file

Genes (202): ADRA1A, ADRA1D, AGO3, AGO4, AGPAT3, ALOX15B, AREG, ARHGEF7, ASCL2, ATP7B, BHLHE40, BRD2, CASR, CCND1, CCNE1, CCNF, CD164, CD28, CD40LG, CD70, CDC14A, CDC20, CDC23, CDC27, CDC7, CDK1, CDK4, CDKN1A, CDKN2A, CEBPB, CELF1, CGAS, CHRNA5, CKAP2L, CKS1B, CLEC2D, CNOT6L, CNOT7, COPS3, COPS5, COPS6, COPS7A, COPS7B, CREBBP, CSF2, CSF3, CTSG, CYP1B1, CYP24A1, CYP51A1, DACH2, DBT, DGKD, DMAP1, DNM1L, DNMT3A, DNMT3B, DUSP1, DUSP11, DYRK1A, E2F1, E2F2, E2F3, E2F4, E2F7, E2F8, ELAVL1, EP300, EP400, EPO, ESR2, EVL, FAM168A, FOXD3, FOXL1, FOXM1, FOXN3, FOXO3, FZR1, GON4L, GPBP1, GPI, H2AZ1, H2BW2, HGF, HMGN5, HSPB1, ID2, ID3, IFNA2, IFNAR2, IFNG, IFNL1, IGF2, IL10, IL15, IL17F, IL19, IL31, IL6, IRF1, IRF2, IRF3, IRF5, IRF7, ITGB1BP1, JAK1, KDM5B, KITLG, KLF3, KRIT1, LBH, LDLR, LIN9, MAX, MCM2, MCM3, MFAP5, MITF, MYBL2, NAB1, NAE1, NGLY1, NKX2-3, NNMT, NONO, NR1H3, NRAS, NUMB, NUP153, PABIR1, PAIP2, PCLAF, PDK1, PIK3CA, PIM1, PLCD4, PML, PNPT1, PNRC1, POLA2, PPIF, PRL, PRPH, PTGES2, RACK1, RARA, RB1, RBFOX1, RBFOX2, RBL1, RBM24, RC3H1, RECK, RHOJ, RNASEH2A, RNASEH2B, SATB1, SCN10A, SHH, SHOX, SIRT2, SIX2, SKP2, SMARCB1, SMOC2, SNX6, SOX11, SOX4, STAMBP, STAT6, STXBP4, SUMO2, SYN1, SYN2, TASP1, TBX2, TCF3, TCF4, TLR3, TLX1, TMEM106B, TNFSF13B, TOX, TPH1, TREX1, TRIM24, UCHL1, USP15, USP2, VDR, VEGFC, WWP1, YAP1, YY1, ZAP70, ZBTB17, ZG16B, ZNF366, ZNF598, ZYG11A, ZYG11B
Column: Table_7.xlsx-DEX_Val_down-Upstream_Regulator
Caption: Click here for additional data file

Genes (1108): ABCA1, ABCA12, ABCB4, ABL1, ABL2, ACAT1, ACAT2, ACKR1, ACKR2, ACOX1, ACSL1, ADCYAP1R1, ADIPOQ, ADM, ADM2, ADRA1A, ADRA1B, ADRA1D, AEBP1, AFP, AGRP, AGT, AGTR1, AHR, AIP, AKT1, ALS2, ANGPT2, ANKS1A, ANPEP, ANXA1, AP2M1, AP2S1, AP3B1, APAF1, APC, APCS, APH1A, APOA1, APOA2, APOB, APOE, APOH, APP, ARHGAP31, ARHGDIG, ARHGEF11, ARHGEF17, ARNT, ARNT2, ASXL1, ASXL2, ATF2, ATF4, ATF6, ATF7, ATG5, ATG7, ATIC, ATM, ATP1B1, ATP2B2, ATP5F1A, ATP5IF1, ATP6V1B1, ATP8A2, AVP, BACH1, BAX, BCAP31, BCL10, BCL2, BCL2A1, BCL2L1, BCL2L11, BCL3, BCL6, BCL6B, BCOR, BDNF, BHLHA15, BHLHE40, BID, BIRC3, BMP10, BMP2, BMP6, BMP7, BMPER, BMPR2, BRAF, BRCC3, BRD2, BRD4, BRD7, BTK, BTRC, C1QA, C3AR1, C5, C5AR1, C7, C9, CAB39L, CACNA1C, CALCA, CAMK4, CAMKK1, CAMP, CAPN3, CARM1, CASP1, CASP8, CASQ1, CASR, CAT, CBFB, CBL, CBX7, CCK, CCL11, CCL2, CCL5, CCL7, CCN1, CCR1, CCR2, CCRL2, CD14, CD180, CD2, CD226, CD247, CD274, CD28, CD300LF, CD38, CD3E, CD40, CD40LG, CD44, CD46, CD5, CD59, CD69, CD70, CD80, CD81, CD86, CDC42, CDCP1, CDK5, CDK5RAP3, CDK7, CDK9, CDKL2, CDKN1A, CDKN2A, CEACAM1, CEBPA, CEBPB, CENPU, CERS3, CERS4, CETP, CFTR, CGA, CHI3L1, CHRNA1, CHUK, CISH, CITED2, CLCA2, CLDN6, CLEC10A, CLEC11A, CLOCK, CLPP, CMTM4, CMTM6, CMTM7, CNBP, CNGA3, CNGB3, CNTF, COL10A1, COL18A1, COL2A1, COL4A3, COL5A1, COMMD1, CPT1B, CRBN, CREB1, CREB3, CREB3L4, CREBBP, CREBZF, CREM, CRLF1, CSDE1, CSF1, CSF1R, CSF2, CSF2RA, CSF2RB, CSF3, CSF3R, CSGALNACT1, CSK, CST4, CST5, CTLA4, CTNNB1, CTNS, CTSE, CTSG, CTSZ, CX3CL1, CXCL1, CXCL12, CXCL8, CXCR3, CXCR4, CYB561A3, CYB5R4, CYBA, CYLD, CYP19A1, CYP1A1, CYP27A1, CYP8B1, CYRIB, DAB2, DAB2IP, DACH1, DCN, DDB2, DDX17, DDX25, DDX5, DEF6, DEPDC1, DEPTOR, DHODH, DICER1, DIS3L2, DLAT, DMD, DNAH8, DNASE2, DOCK1, DOCK8, DRD1, DSCAM, DUSP1, DUSP5, DYSF, E2F1, EBF1, EBI3, ECSIT, EDN1, EDNRA, EEF1A1, EFNA1, EGF, EGFR, EGR1, EGR2, EGR3, EHD1, EHMT1, EIF2AK2, EIF2AK3, EIF2AK4, EIF4E, ELANE, ELAVL1, ELF1, ELF4, ELL2, ELOVL3, EP300, EPAS1, EPGN, EPHX2, EPO, EPOR, ERBB2, ERG, ERN1, ERN2, ESR1, ESR2, ESRP1, ESRRA, ETS1, ETS2, ETV5, EXOSC10, EZH2, F2, F2R, F2RL3, FABP4, FADD, FAM13A, FAM3B, FANCC, FAS, FASLG, FASN, FAT1, FBXO32, FBXW8, FCGR2A, FCGR2B, FDFT1, FEV, FGF1, FGF10, FGF14, FGF2, FGF21, FGF7, FGFR1, FGFR2, FGFR3, FGFR4, FHIT, FLT1, FLT3LG, FN1, FNDC3B, FOS, FOXC1, FOXC2, FOXD2, FOXM1, FOXO1, FOXO3, FOXO4, FOXP3, FTH1, FUT8, FYB1, FZD8, G6PD, GABRA2, GAS2L3, GAST, GATA1, GATA6, GCG, GCK, GCLC, GDF2, GDNF, GFAP, GFI1, GH1, GJA1, GLI1, GLI3, GLP1R, GMNN, GNA12, GNA14, GNA15, GNAQ, GNMT, GNRH1, GNRH2, GPAM, GPAT4, GPHA2, GPHB5, GPI, GPX1, GPX4, GPX5, GRAP2, GRB10, GRB14, GRIN3A, GRM5, GRN, GTF2I, H3C6, HBB, HDAC11, HDAC6, HEPH, HEXIM1, HFE, HGF, HIC1, HIF1A, HIPK2, HLX, HMGA2, HMGB1, HMGN1, HMGXB4, HMMR, HMOX1, HNF1A, HNF4A, HNRNPH1, HNRNPR, HOOK3, HOXA10, HOXA5, HOXA9, HP, HRAS, HSD11B1, HSF4, HSP90B1, HSPG2, HTT, HVCN1, ICAM1, ICAM5, ID3, IDH1, IDO1, IDO2, IFI16, IFNA17, IFNA2, IFNA4, IFNAR1, IFNAR2, IFNB1, IFNE, IFNG, IFNK, IFNL1, IFNL3, IFNL4, IFNW1, IGF1, IGF1R, IGF2, IGF2R, IGFBP5, IKBKB, IKBKG, IKZF1, IKZF3, IL10, IL10RA, IL10RB, IL11, IL12A, IL12B, IL12RB1, IL13, IL15, IL15RA, IL17A, IL18, IL19, IL1A, IL1B, IL1RN, IL2, IL20RA, IL21, IL24, IL26, IL27, IL27RA, IL2RA, IL2RB, IL3, IL33, IL4, IL4R, IL5, IL6, IL7, IL7R, ILF3, INPP5D, INS, INSIG1, INSR, IPMK, IRAK1, IRAK3, IRAK4, IREB2, IRF1, IRF2, IRF3, IRF4, IRF5, IRF6, IRF7, IRF8, IRF9, ISG15, ITGAL, ITGAM, ITGB2, ITGB3, ITK, IVNS1ABP, JAG1, JAK1, JAK2, JUN, JUNB, KAT2A, KCNA3, KCNE3, KCNIP2, KCNIP3, KCNK13, KCNK2, KDM1A, KDM5A, KDM5B, KIDINS220, KIFAP3, KIT, KITLG, KL, KLB, KLF15, KLF2, KLF3, KLF4, KLF6, KLHL13, KLHL9, KLK1, KLKB1, KLRC3, KMT2D, KRAS, KRIT1, KRT3, L2HGDH, LAMC1, LAMP2, LAT, LCK, LDB1, LDHB, LDLR, LEF1, LEP, LGALS1, LGALS3, LIF, LILRB1, LIPA, LIPE, LIPG, LMF1, LMNB1, LMO2, LOXL2, LPL, LRP1B, LRP2, LRP6, LSP1, LTA, LTBP4, LY75, LY86, LY96, M6PR, MAFB, MAGEA11, MANF, MAP1LC3B, MAP2K1, MAP3K14, MAP3K3, MAP4K4, MAPK1, MAPK10, MAPK14, MAPK3, MAPKAPK2, MAPKAPK5, MAPT, MAVS, MC4R, MCAT, MDK, MDM4, MED1, MED13, MED21, MED30, MED7, MEIS1, MET, METTL3, MFAP5, MFSD2A, MICU1, MIGA2, MITF, MKNK1, MLLT11, MLX, MMP1, MMP11, MMP2, MMP3, MMP9, MOG, MPC1, MPZ, MRPL12, MRTFA, MRTFB, MS4A1, MTA3, MTOR, MTTP, MUC1, MXD3, MXD4, MXI1, MYADM, MYC, MYCN, MYD88, MYL2, MYOC, MYOD1, NAB2, NAMPT, NANOG, NCF1, NCK1, NCOA6, NCOR1, NCSTN, NEDD9, NEIL2, NFASC, NFATC2, NFATC3, NFE2L1, NFE2L2, NFIA, NFIX, NFKB1, NFKBIA, NFKBIB, NFU1, NGF, NKX2-3, NLRX1, NME1, NME3, NMU, NOD2, NODAL, NONO, NOS2, NOSTRIN, NOTCH1, NOTCH3, NOX4, NOXO1, NPC1, NPC2, NPVF, NPY, NR0B2, NR1D1, NR1H3, NR1H4, NR1I2, NR1I3, NR2E3, NR2F1, NR3C1, NR3C2, NR4A1, NR6A1, NRAS, NRG1, NRP1, NRXN1, NTF4, NTHL1, NTRK1, NUMBL, NUP107, NUPR1, NUS1, OGA, OLR1, OPA1, ORMDL3, OSBPL8, OSCAR, OSM, OSMR, OSTM1, OVGP1, P2RY1, P4HB, PAF1, PAK2, PARP1, PAX3, PAX5, PAX7, PCSK9, PCYT1A, PCYT2, PDE3A, PDE4B, PDE5A, PDE6B, PDGFRA, PDK1, PDPN, PDX1, PELP1, PEMT, PF4, PGRMC2, PIEZO1, PIGR, PIK3CA, PIK3CG, PIK3R1, PIM1, PIM2, PITHD1, PITX2, PKIA, PLA2G4A, PLA2R1, PLAGL1, PLAGL2, PLAU, PLCG1, PLCG2, PLG, PLN, PLP2, PML, PMM2, PNPLA1, PNPLA2, PNPLA8, PNPT1, POLR2A, POMC, PON1, POR, POU2AF1, POU2F1, POU2F2, POU5F1, PPARA, PPARD, PPARG, PPARGC1A, PPIP5K1, PPP1CA, PPP1R1B, PPP2R5C, PPP2R5E, PPP3CA, PPY, PRCP, PRDM1, PRDM16, PREX1, PRKAA1, PRKAA2, PRKAG3, PRKCA, PRKCB, PRKCE, PRKCG, PRKCI, PRKCQ, PRKN, PRL, PRMT1, PRNP, PROC, PSEN1, PSEN2, PSENEN, PSMB9, PTBP3, PTEN, PTGER1, PTGER4, PTGES, PTGIS, PTGS2, PTH, PTK2B, PTP4A1, PTPN1, PTPN22, PTPN6, PTPRH, QKI, RAB27A, RAC1, RAC2, RAG1, RAMP3, RASSF1, RB1, RBCK1, RBM5, RBP4, RBPJ, RC3H1, RCE1, REL, RELA, REN, RET, RETNLB, REXO4, RGS2, RHEB, RHO, RHOA, RICTOR, RIF1, RIGI, RIPK2, RLIM, RLN2, RNASE2, RNASEH2A, RNASEH2B, RNF138, ROCK2, RPL9, RPS6KA1, RPS6KA4, RPS6KA5, RPTOR, RTKN, RTN4, RUNX1, RUNX2, RXRA, RXRB, RXRG, RYK, RYR1, S100A10, S1PR3, SAMSN1, SATB1, SCD5, SCN7A, SCNN1A, SCP2, SDHB, SEC16B, SECISBP2, SEL1L, SELENOS, SEMA7A, SENP3, SEPHS1, SERPINA1, SERPINE1, SF1, SFRP1, SFTPA1, SFTPA2, SFTPC, SGPL1, SGPP2, SH3KBP1, SHARPIN, SHC1, SIRPA, SIRT1, SIRT6, SLC10A1, SLC10A2, SLC11A1, SLC12A5, SLC13A1, SLC15A4, SLC16A3, SLC1A2, SLC22A5, SLC27A2, SLC51A, SLC52A1, SLC9A1, SLPI, SMAD1, SMAD3, SMAD5, SMARCA4, SMARCA5, SMYD1, SNCA, SNTB1, SOAT1, SOCS1, SOCS3, SOD1, SOD2, SOX1, SOX2, SOX3, SOX4, SOX8, SP1, SP100, SP110, SP3, SPACA6, SPHK1, SPI1, SPTLC2, SPZ1, SRC, SREBF1, SREBF2, SRP54, SSRP1, STAR, STARD3, STARD5, STAT1, STAT2, STAT3, STAT4, STAT5A, STAT6, STEAP3, STING1, STK11, STX12, STXBP3, SUMO2, SUMO3, SWAP70, SYK, TAC4, TAF1B, TASL, TAX1BP3, TBK1, TCF3, TCF4, TCF7L2, TCL1A, TCOF1, TEF, TENM1, TERF2, TFAM, TFAP2A, TFEB, TFRC, TG, TGFB1, TGFB1I1, TGFB2, TGFBR1, TGFBR2, TGM2, THBS1, THBS4, THPO, THRA, THRB, TICAM1, TIRAP, TLE1, TLE3, TLN1, TLR2, TLR3, TLR4, TLR5, TLR7, TLR9, TMBIM6, TMEM123, TMEM184A, TNF, TNFAIP3, TNFAIP6, TNFRSF13B, TNFRSF13C, TNFRSF17, TNFRSF1A, TNFRSF1B, TNFRSF21, TNFRSF4, TNFRSF9, TNFSF10, TNFSF11, TNFSF13B, TNFSF14, TNK1, TOP1, TOX, TP53, TP73, TRADD, TRAF2, TRAF3, TRAF5, TRAF6, TRAF7, TRAP1, TREM1, TREM2, TREX1, TRIB3, TRIM24, TRIM29, TRPS1, TSC1, TSC2, TSC22D3, TSLP, TSPO, TSSK3, TUBB3, TWIST1, TWIST2, TXN, TYROBP, UBA1, UBA5, UBA7, UBE2L6, UBQLN1, UBQLN2, UCHL1, UCN, UCP1, UFC1, UFL1, ULBP1, UPF1, UQCC3, USE1, USP22, UTS2R, UXT, VAV1, VAV2, VCAN, VCL, VCP, VDR, VEGFA, VIP, VIPR1, VLDLR, VPS18, VPS4B, VTN, WFDC1, WNT3A, WNT5A, WT1, WWC1, WWTR1, XBP1, XCL1, XDH, XIAP, XPA, YWHAZ, ZAP70, ZBTB1, ZBTB10, ZBTB16, ZBTB48, ZBTB7A, ZBTB7B, ZEB1, ZFP36, ZFPM1, ZMPSTE24, ZNF106, ZNF148, ZNF467, ZNF613, ZYX
Column: Table_7.xlsx-LPS_Val_up-Upstream_Regulator
Caption: Click here for additional data file

Paper: PMC9730246 (part 1 of 2)
